Paper: PMC12593554
Source: Rummagene, which extracts columns of genes from supplementary tables. Genes are given as human symbols even where the study used another organism, and not in the table's order.

Column: mmc1.txt--g
Genes (462): CXCL3 TREM1 TMEM229A MS4A1 BARX1 CD300LF FCHO1 RASGRP3 POU2F2 ELMO1 HAMP ARAP2 RNASE6 SLC19A3 TFEC FAP RAB3B FAM209B PTPN2 IL13RA1 COL1A2 RGS9 FAM161A GLT1D1 IL6R CH25H PIM2 CXCL2 FABP1 HAPLN1 RELB FCRL5 IFI16 STRIP2 HLA-DMB ADTRP ALAS2 ZNF711 FCGR2A ARHGAP9 PKDCC PER3 CD300A CCL4 COL4A1 SAT1 CCDC110 CSF2RB TCEA3 ABCA1 NCOA7 MTFR2 SLCO2A1 CXCL6 ATP1A2 OTOP1 DSG2 ZFP36 PARP8 GBP5 MYO1G C1QB PLEKHA4 CTSH MOXD1 NEUROG1 SLC16A9 CKAP2L CPE JAK2 VWF TES CHRM2 MPZL2 EAF2 HCAR3 NETO2 GPR174 MS4A6A MT1G CEACAM4 SPI1 REM2 CNTN4 ACSL5 CHL1 C5AR1 KCNF1 TC2N LYPD6 LILRB4 CNTN3 CLIC2 HACD1 AIF1 CD93 NAP1L3 PXDN CCL23 SLAMF8 SDS TOP2A MZB1 HLA-DQB2 COL12A1 GNA14 PTPN6 ADAMTS1 EYA1 SOCS3 ETV6 PLCG2 IL1A ZNF114 TRDN CLEC7A B4GALT6 WDFY4 CD80 KCNA4 ITGA11 CXCL12 C4B KYNU TNFAIP6 SH2D1A THRA JAML SIRPA SOD2 KCNJ15 BMP2K PTPRC FGFR2 MAP3K8 BCL2A1 GPCPD1 FIBIN CFAP43 S100A9 SPANXD HLA-DRA PACRG PTPRB TBXAS1 S1PR4 SKA3 TLR2 CD53 IL1R2 PTPRO CD74 RNASE2 GCH1 CUBN BIK CARD16 CLEC12A TET1 GPR63 FFAR2 CCR7 PTPN22 SASH3 SIGLEC9 FCER1G NAMPT CD48 CSF3R CCL13 CEP89 EDN1 LAPTM5 CTLA4 CXXC4 LILRA5 FBLN5 LAMP3 CXCL1 NCF4 SULF2 ITGB8 SPON1 IL1RN ZNF607 ZNF556 SAMSN1 PTPRE LRRC15 LGR4 ZBP1 ASIP ZCCHC4 CMTM8 ALPK2 DKK2 HCK ARL11 CD86 PARVG BTK ANO5 FAM20A ZNF483 DKKL1 MNDA FCGR2B VMP1 DERL3 VWC2 MYL7 EFHD2 EREG LOX SMIM10L2A OTUD3 NUGGC LIX1 ALOX5AP ADGRE3 DCLK1 PLEK CXCL8 MGAT4A NR1D1 LPXN SIGLEC10 CD68 STAP1 DPP4 PLAUR SLC7A5 TMEM71 ZNF425 ABHD12B P2RY10 ST8SIA4 ARHGAP25 ACTA2 SPRY1 ARHGAP30 GAP43 DHRS9 FCRL2 IGFBP4 PPBP DPYS LRRC32 LST1 PYHIN1 CD44 HLF PARP15 GHR DEF6 CTSC FPR1 SELPLG CCL2 TLR10 WIPF3 ARHGDIB MLKL LILRB1 MMP7 NPAS3 ATP6V0A4 HLA-DQA1 AOC2 PF4V1 ABRACL ITGAX LYN TIAM1 TNR IGLL5 DUT CMBL SLC9B2 CCK CD38 MCTP2 KLHL6 GPR4 BCL3 ZNF404 LPCAT3 VLDLR DOCK2 CNTN1 TLR8 CXCR4 ROR1 EFEMP1 RASSF6 LRG1 LGI4 ICOS PALMD MYO1F HSH2D NAP1L2 PLA2G7 CRISPLD1 DOCK8 RHPN2 PRR15 HLA-DMA BAZ1A CXCL10 IL18 FOXD2 PXMP2 ICAM1 CIART AOAH TEK C3 PHGDH ACADL DAPP1 PCDH17 MEST TOX3 ALOX5 FCER1A KIF5C CAPG CFI GK CD1C SPP1 GLIPR1L2 TREM2 GZMA QPCT COL14A1 DNAJC5B PDZRN4 ORM2 APOC1 TNFSF13B MPZ GRIK3 PPP1R3G STAT4 SLC2A4RG MPEG1 SERPINE3 ANKRD46 CST7 XCL2 CD1D VCAM1 FBXO32 OSBPL3 NABP1 MXD1 GBP1 KPNA2 FBXW10 RILP MCTP1 CSF2RA MSR1 CCR2 BIN2 TMSB15A PCOLCE2 SGIP1 S100A8 CYTIP CR1L APOBEC3A SLC11A1 GADD45B PIK3AP1 ADGRE1 SYTL3 AIM2 F5 LAMB1 SIGLEC1 ANGPT2 CD84 KIAA0040 ADGRE2 KLHL35 CHI3L1 PARM1 RGN RHOH TRHDE CHRDL1 OSBPL6 SFRP4 SLC2A3 PTAFR CA2 OSMR IRF4 ACSL1 ORM1 CRABP1 MMP9 HLA-DPB1 CLEC4D NRIP3 PPEF1 MECOM TAGLN MYO3A ITGA2 GSTA1 AREG ANPEP PNP ADARB1 NFE2 BAMBI APELA CLEC10A C4A BIRC3 PTGS2 SLC6A6 TACC3 RGS16 SELE IBSP ADAM33 NOD2 GJA5 IL3RA VAV1 PILRA TMC1 IL24 LAIR2 CTSS ADGRL4 FCGR3A CASP5 MCOLN2 LIPN FCN1 PDGFD HPSE TYROBP HLA-DRB1 OLFM2 THEMIS PEG10 PDE7A TCEA2 SLC16A10 DBP ASPM TNFAIP3 NR1D2 SRGN SP140

Column: mmc2.xlsx-Sheet1-Efferocytosis-related_genes
Genes (317): P2RY6 ARPC3 CCN1 SGK1 HLA-F MAPK3 UVRAG C1QB SIRPG GABARAP XKR4 PLA2G6 MFGE8 DUSP5 PHACTR1 PTGER4 S1PR2 MPO TGFB3 UQCRFS1 TYRO3 SIRT6 NFATC1 TRIO XKR9 MAPK1 EDIL3 DOCK1 SLC16A1 TREM2 CX3CL1 WASF2 MEGF10 NTN1 PLEKHM1 TGM2 RAB17 EGLN3 WASF1 ARG2 DYNLT1 APOE WASL ATP11A EPOR LGALS3 CRKL HAVCR2 IL18 PTPN11 AGER WHAMM IL10 CX3CR1 PLGRKT CGAS PTPN6 PBX1 BECN1 RHOA ARPC4 ITGB3 THBS3 HMGB1 ATG7 KNG1 BAIAP3 PLCG1 ATG5 S100A4 ALOX15B STX7 ATP8A2 ADORA2B THBS1 PTGER2 PLA2G15 MAPK13 ABCC11 ATP11B GPR101 CASP7 NRF1 CASP3 MSR1 HLA-A ATG12 C1QA OSBPL1A SFTPD CPT1A ANG ELMO2 PIK3R4 RAB5A P2RY1 FGL2 GATA2 LGR6 IL1A XKR8 RXRA IL1RN P2RY12 ALOX5 RILP CD14 TLR9 ATG101 PPARD P2RX1 TLR2 ANO6 NFATC4 S1PR5 MON1A ITGB1 CALR ARPC2 ATG13 GAPDH CD47 PTK2 IL6 IL1B ADGRB1 TGFB1 S1PR3 CD5L MAP2K1 ICAM1 PIK3C3 PLAUR ANXA2 MBL2 CAMK2D ABCA1 WDFY3 CRK ATP8A1 TLR3 HLA-C CDC50A S100A9 MAPK14 ODC1 ACKR2 VPS39 GPR18 FPR3 ADAM17 IL6R STAB1 IRF3 SIRPA FPR2 ANO9 PTGS2 IFNB1 HAVCR1 SIAH2 RAB7B NRP2 FN1 CAMK2B ADAM10 MAPKAPK2 ALDH2 CPT1C NLRP3 CD274 SIRPB1 P2RX3 SERPINA1 ADAM9 MAP2K2 SPHK1 ANO3 ITGAV UBE2D3 AIM2 RAB14 CD300LF LILRB1 ARPC1B ANO4 ICAM3 CPT1B VPS16 JAK2 NFATC2 EEA1 HIF1A CEBPB TGFBRAP1 MEGF11 LAMP1 DUSP16 PROS1 RAB5B EPO ID3 CD300LB BSG TNFSF13B GULP1 DUSP4 PANX1 ATG3 S1PR1 NFE2L2 DUSP7 ATG14 ATG16L1 ELANE DUSP2 ATP2A3 NT5E VTN ANXA1 C1QC NCF1 VAMP7 SCARF1 ABCG1 ANO5 CD24 PECAM1 RAB5C ITGB2 ALOX15 ZBP1 CAMK2G GPR132 ELMO1 THBS2 MAPK11 NR1H3 C3 TLR4 ARPC1A SPHK2 STAB2 CD300A S100B QPCTL ATP11C SLC2A1 STING1 ALOX12 SIRT1 ENTPD1 ITGB8 DNMT3A TIMD4 XRCC4 MERTK ATP2A1 ARHGEF33 S1PR4 CAMK2A MTOR ATP2A2 P2RY2 UCP2 SLC66A1 VPS11 RUBCN ADORA2A CLU VPS18 VPS8 ITGB5 RAB7A SIGLEC10 ARG1 IL18R1 ATG16L2 ELMO3 GPR37 SCARB1 IL36G THBS4 CREB1 LIPA SYK IGF2R NR1H2 ARPC5 MAPK12 IL33 WAS GAS6 BCAR1 MON1B IL1R1 VPS41 PLG XKR6 CD36 PRKCE LAMP2 ARNT CH25H ANO7 PPARG VPS33A AXL CASP1 RAC1 RPS6KB2 XKR7 LRP1 HLA-B NFATC3 WASF3 DUSP8

Column: mmc3.txt--g
Genes (31): CD300A IL1A TLR2 LILRB1 JAK2 MSR1 RILP SIGLEC10 ANO5 PLAUR PTPN6 IL1RN CH25H C3 TNFSF13B ZBP1 PTGS2 ELMO1 ITGB8 C1QB S100A9 IL18 ICAM1 TREM2 S1PR4 IL6R AIM2 CD300LF ALOX5 SIRPA ABCA1
